Paper: PMC6220203
Gene lists read by software from the paper's tables and supplementary files (Rummagene). Names were converted to human gene symbols, whatever the organism studied; row order is not kept.

Column: 41598_2018_34835_MOESM2_ESM.xlsx-sheet1-Cellular_signaling_and_gene_expression_profiles_evoked_by_a_bivalent_macrocyclic_peptide_that_serves_as_an_artificial_MET_receptor_agonist
Caption: Dataset 1
Genes (77): PHLDA1, UHRF1, ARHGAP22, AKAP12, PTPN9, SAT1, HES1, SPRY2, THBD, DUSP5, ACOX2, UPP1, ANKRD35, STAMBPL1, EFNA1, LRRC2, PREX1, TUBA1C, GLS, ETV1, TRAPPC2, NGEF, NFE2, LCP1, SPRY4, PWWP3B, IL1B, HMGA2, CCNA1, CNIH3, SP140, TFPI2, C6orf141, YPEL3, STUM, LRAT, PROK2, BMP2, TUBA1B, TNFRSF6B, SPRED2, NFIB, HSD11B2, SLC16A6, HOXB8, ELK3, SRSF12, PPARGC1B, FGF5, TMT1B, ELF3, ST3GAL4, LDLR, NKX6-2, CYP3A7, RDH5, NAA15, ITPKA, ETV5, ATOH8, ZNF215, CYB5R4, G0S2, CLDN23, GJB2, MAP7D2, LOC728743, SLC30A2, SRSF1, FAXDC2, PTPRJ, ADAM19, FABP5, SPRY1, DOK5, NT5E, TP53AIP1
